Paper: PMC7849416
Source: Rummagene, which extracts columns of genes from supplementary tables. Genes are given as human symbols even where the study used another organism, and not in the table's order.

Column: supp_gr.266239.120_Supplemental_Table_S7.xlsx-DESeq2-higher-in-HFF-gene_id
Caption: Supplemental Material
Genes (2004): A2M ABCA1 ABCA12 ABCA5 ABCA8 ABCB10 ABCC3 ABCC4 ABCC9 ABCD1 ABHD15 ABI3BP ABL2 ABLIM3 ACAN ACAP2 ACKR4 ACOT2 ACSL4 ACTA2 ACTBL2 ACTG2 ACTR10 ACTR3 ACVRL1 ADAM12 ADAM19 ADAM32 ADAM33 ADAM9 ADAMTS1 ADAMTS12 ADAMTS2 ADAMTS6 ADAMTSL1 ADAMTSL5 ADCY4 ADCY7 ADGRA2 ADGRE5 ADGRF1 ADGRG6 ADGRL4 ADRB2 AEBP1 AFAP1 AFF3 AGA AGPAT3 AGT AGTR1 AHNAK AHNAK2 AHR AHRR AK5 AKAP6 ALCAM ALDH1A1 ALDH1L2 ALDH3B1 ALKBH3 ALPK1 ALPK2 ALX4 AMFR AMIGO2 AMOTL1 AMOTL2 ANAPC13 ANGPT1 ANGPT2 ANGPTL1 ANGPTL3 ANKH ANKRD1 ANKRD13A ANKRD2 ANKRD34A ANKRD36 ANKRD36B ANKRD36C ANKRD44 ANLN ANO3 ANO4 ANPEP ANTXR1 ANTXR2 ANXA1 ANXA2 ANXA2R ANXA4 ANXA5 ANXA6 ANXA8L1 AOPEP AP5S1 APBA1 APCDD1 APCDD1L APOL3 APOL6 APOLD1 APPBP2 APPL2 ARB2A AREG ARF4 ARFGAP3 ARHGAP10 ARHGAP18 ARHGAP20 ARHGAP21 ARHGAP22 ARHGAP24 ARHGAP29 ARHGAP31 ARHGAP5 ARHGAP6 ARHGDIB ARHGEF12 ARHGEF17 ARHGEF28 ARID5A ARID5B ARL6IP1 ARL6IP5 ARPC5 ARPIN ARRDC3 ARRDC4 ARSA ARSI ARSJ ASAP1 ASB5 ASPH ASPM ASPN ATAD2 ATF6 ATG4A ATL3 ATOH8 ATOSB ATP10A ATP10D ATP11B ATP2B1 ATP2B4 ATP7A ATP8B1 ATXN1 AVPI1 AXL B2M B3GALNT1 B3GALT2 B3GLCT B3GNT9 B4GALT1 BACE1 BACE2 BACH1 BAD BAG2 BAHCC1 BBOF1 BBS5 BCAP29 BCAR3 BCL3 BCL7C BDKRB1 BDKRB2 BDNF BEND6 BEST1 BGN BHLHE40 BHMT2 BICC1 BIRC2 BIRC3 BIVM BLID BLOC1S6 BLZF1 BMI1 BMP1 BMP4 BMPER BMPR2 BNIP2 BNIP3L BORCS7 BPI BPNT2 BRIP1 BROX BST1 BTBD1 BTBD19 BTBD6 BTG1 C12orf75 C1QTNF1 C1QTNF2 C1R C1S C1orf53 C3orf49 C5 C5orf24 C6orf89 C8orf48 CA5B CACNA1C CALD1 CALHM2 CALHM5 CALM2 CALU CAMK2D CAMK2N1 CANT1 CAP2 CAPN2 CAPN7 CAPZA1 CAPZA2 CASP1 CASP4 CASP7 CASP8 CAST CAT CATSPER1 CATSPERT CAV1 CAV2 CAVIN1 CAVIN2 CAVIN3 CBFB CBR3 CBX8 CCBE1 CCDC102B CCDC15 CCDC190 CCDC50 CCDC68 CCDC7 CCDC71L CCDC80 CCDC92 CCDC9B CCIN CCL2 CCL7 CCN3 CCN4 CCND1 CCNE2 CCPG1 CD109 CD151 CD160 CD164 CD226 CD248 CD274 CD302 CD44 CD47 CD58 CD59 CD99 CD99L2 CDC27 CDC42EP1 CDC42EP3 CDC42EP4 CDC42EP5 CDCA2 CDH11 CDH13 CDH2 CDH6 CDK15 CDK17 CDK2 CDK6 CDKN1A CDKN2A CDKN2B CDKN2C CDKN2D CDKN3 CDYL2 CEBPD CEMIP CENPE CEP112 CEP295 CEP55 CEP57L1 CEP97 CERCAM CERKL CFAP299 CFH CFL2 CFLAR CGA CHCHD2 CHD9 CHI3L1 CHIC2 CHMP3 CHPF2 CHRM2 CHST3 CHSY3 CHURC1 CILK1 CIMAP1B CITED2 CKAP2 CKAP2L CKAP4 CLCA2 CLCF1 CLDN11 CLEC11A CLEC2B CLEC3B CLIC1 CLIC3 CLIC4 CLIP1 CLIP4 CLK1 CLMP CLOCK CLTB CMKLR2 CMPK1 CNKSR3 CNN1 CNRIP1 CNTNAP1 COBLL1 COL12A1 COL13A1 COL15A1 COL16A1 COL1A1 COL1A2 COL24A1 COL3A1 COL4A1 COL4A2 COL5A1 COL5A2 COL5A3 COL6A1 COL6A2 COL6A3 COL7A1 COL8A1 COL8A2 COLEC10 COLEC12 COMMD3 COMMD8 COMT COPB1 COPZ2 CORIN COX7A1 CPA4 CPEB2 CPED1 CPLANE1 CPNE3 CPQ CPXM2 CREB3 CREB3L1 CREB5 CREBRF CRIM1 CRIP2 CRPPA CRTC3 CRYAB CRYBG1 CRYBG3 CSDC2 CSF1 CSF1R CSGALNACT1 CSGALNACT2 CSPG4 CSRP1 CTBS CTHRC1 CTNNAL1 CTSB CTSF CTSK CTSL CTSO CTSS CTSZ CUEDC1 CUL4B CXCL1 CXCL12 CXCL8 CXCR6 CYB5R1 CYBRD1 CYLD CYP4V2 CYS1 CYTH3 DAAM2 DAB2 DAPK2 DAZAP2 DCAF6 DCBLD1 DCBLD2 DCHS1 DCLK2 DCN DDAH1 DDIT3 DDR2 DDX60 DDX60L DEGS1 DENND1B DENND3 DENND4A DEPDC1 DGKH DGKI DIAPH3 DIO2 DIPK1A DKK1 DKK3 DLC1 DLL4 DLX1 DLX5 DNAH5 DNAI4 DNAJB14 DNAJB4 DNAJC13 DNAJC22 DNAJC3 DOCK10 DOCK5 DOP1B DPF3 DPP4 DPP7 DPY19L4 DPYD DRAM1 DRD1 DRP2 DSEL DST DSTN DTX3L DUSP1 DUSP10 DUSP4 DYNLT3 DYRK3 DYRK4 EBF1 ECE1 ECM1 EDEM3 EEA1 EFEMP1 EFEMP2 EFNB1 EGFR EHBP1L1 EHD1 EHD2 EIF5A2 ELF4 ELK3 ELK4 ELL2 ELMOD2 ELN ELOVL1 ELOVL2 EMCN EMILIN1 EMILIN2 EMP1 EMP3 ENDOD1 ENG ENPP2 EOGT EPAS1 EPG5 EPGN EPHA5 EPHB3 EPS8 EPSTI1 ERAP2 ERBIN ERCC6 EREG ERGIC2 ERLEC1 ERMAP ERO1A ERVFRD-1 ESCO2 ESM1 ETFRF1 EVA1A EVA1B EVC EVI2A EVI2B EVI5 EXT1 EXT2 EXTL1 EYA4 F10 F2R F2RL2 F3 FAABTP FABP4 FAM111A FAM114A1 FAM114A2 FAM161B FAM162B FAM167A FAM180A FAM204A FAM43A FAM89B FANCB FAP FAS FAT1 FAT4 FBLN2 FBLN5 FBN1 FBN2 FBXL17 FBXL2 FBXL3 FBXL8 FBXO32 FBXO4 FBXO8 FCHO2 FCRLA FCRLB FER FER1L6 FERRY3 FEZ2 FGF1 FGF14 FGF20 FGF5 FGF7 FHIP2A FHL1 FIBIN FIGNL1 FILIP1L FITM2 FKBP14 FKBP7 FKBP9 FKTN FLG FLG2 FLI1 FLNA FLNC FLRT3 FMN1 FMN2 FMOD FN1 FNDC3A FNDC3B FNIP1 FOLR3 FOSL1 FOSL2 FOXC1 FOXC2 FOXD1 FOXD2 FOXE1 FOXF1 FOXF2 FOXK1 FOXL1 FOXP1 FOXP2 FOXQ1 FPGT FRMD6 FST FSTL1 FSTL3 FUT8 FYB1 FYTTD1 FZD1 FZD4 FZD6 G0S2 GABPB2 GADD45B GALNT10 GALNT15 GALNT5 GALNT6 GARIN1A GAS1 GAS2L1 GAS2L3 GAS6 GASK1B GATA2 GBA1 GBE1 GBP1 GBP2 GBP3 GDAP2 GDF15 GDF5 GDF6 GEM GFRA1 GGH GGT5 GIMAP2 GINM1 GIT2 GLIPR1 GLIS1 GLIS3 GLRB GLRX2 GLS GLT8D2 GMPR GNA11 GNAI1 GNB4 GNG11 GNG12 GNPDA2 GNS GOLGA3 GOLIM4 GOLM2 GOLT1B GOPC GPATCH11 GPC1 GPER1 GPNMB GPR135 GPR17 GPR18 GPR180 GPR183 GPR22 GPR39 GPR68 GPR85 GPRC5A GPSM1 GPSM2 GPX8 GRAMD1C GRAMD2B GREM1 GREM2 GRIA3 GRIK2 GRK5 GSDME GSN GSTM3 GSTM5 GSTO1 GTF2H1 GUCY1A2 GYPE H1-1 H1-2 H1-3 H1-4 H1-5 H2AC11 H2AC12 H2AC13 H2AC14 H2AC16 H2AC20 H2AC21 H2AC4 H2AC6 H2AC8 H2BC10 H2BC11 H2BC12 H2BC13 H2BC14 H2BC15 H2BC17 H2BC18 H2BC21 H2BC26 H2BC3 H2BC4 H2BC5 H2BC6 H2BC7 H2BC8 H2BC9 H3C1 H3C10 H3C11 H3C12 H3C13 H3C6 H3C7 H3C8 H4C1 H4C11 H4C12 H4C13 H4C16 H4C2 H4C3 H4C4 H4C5 H4C6 H4C8 H4C9 H6PD HACD1 HACD4 HAND2 HCFC2 HDX HECA HEG1 HERC3 HERC4 HES4 HEXB HFE HGF HGSNAT HHAT HHEX HHIP HIC1 HIGD1A HIPK3 HIVEP3 HLA-B HLA-E HLX HNMT HOATZ HOOK3 HOXA1 HOXA10 HOXA11 HOXA13 HOXA2 HOXA3 HOXA5 HOXA6 HOXA7 HOXA9 HOXB13 HOXB2 HOXC10 HOXC11 HOXC4 HOXC6 HOXC9 HOXD10 HOXD11 HOXD8 HOXD9 HP1BP3 HPCAL1 HR HRH1 HRNR HS3ST3A1 HSBP1L1 HSD17B11 HSD17B2 HSD3B7 HSPA13 HSPB3 HSPB7 HTR2B HTRA1 IAH1 ICAM1 IER3 IER3IP1 IER5 IER5L IFI16 IFI44 IFI44L IFIT1 IFIT2 IFIT3 IFIT5 IFNAR1 IFNE IFT88 IGFBP3 IGFBP5 IGFBP6 IGFBP7 IGIP IHO1 IKBIP IL10RB IL11 IL13RA1 IL13RA2 IL15 IL15RA IL18 IL1B IL1R1 IL6 IL6ST IL7 IL7R INHBA INHBB INPP1 INPP4B INSYN2B IQGAP3 IRAG1 IRAK3 IRAK4 IRX5 ISL1 ISL2 ISLR ITCH ITFG1 ITGA1 ITGA10 ITGA11 ITGA2 ITGA3 ITGA4 ITGA5 ITGA8 ITGAV ITGB1 ITGB1BP1 ITGB3 ITGBL1 ITPRID2 ITPRIPL2 JAK1 JAK2 JAZF1 JCAD JHY JOSD2 JPH2 JUN JUNB KANK2 KAT2B KATNAL1 KAZALD1 KCNE4 KCNH1 KCNIP3 KCNJ13 KCNK2 KCNMA1 KCNQ5 KCNRG KCNS2 KCTD18 KCTD20 KCTD4 KCTD9 KDELR2 KDELR3 KIAA1549L KIAA1755 KIAA2012 KIF18A KIF26B KIF5B KIFAP3 KIFC3 KIRREL1 KIRREL3 KISS1 KITLG KLF12 KLF17 KLF2 KLF4 KLF5 KLF6 KLF9 KLHDC1 KLHL5 KMT5A KNL1 KRABD1 KRCC1 KRT15 KRT17 KRT33B KRT34 KRT80 KRT81 KRTAP1-5 KRTAP2-3 L1CAM LAMA2 LAMA3 LAMA4 LAMB1 LAMB2 LAMB3 LAMC1 LAMP2 LARP6 LAYN LCORL LDHAL6B LEPR LEPROT LGALS1 LGALS3 LGALS8 LHX9 LIFR LIMA1 LIMCH1 LIMS2 LIN54 LIN7C LIPA LIX1L LLPH LMAN1 LMBRD2 LMF2 LMNA LMNTD1 LMO7 LMOD1 LNPEP LNPK LONP2 LOX LOXL1 LOXL2 LOXL3 LOXL4 LPAR1 LPAR6 LPCAT2 LPGAT1 LPIN1 LPP LPXN LRIG3 LRP10 LRP11 LRP12 LRP1B LRRC15 LRRC17 LRRC8C LRRFIP2 LRRK1 LRRN3 LRRN4CL LRRTM2 LTBP1 LTBP2 LTBP3 LTBR LUM LURAP1L LXN LY6E LY6K LY96 LYSMD3 LYST MAB21L1 MAB21L2 MAFF MAML2 MAMLD1 MAN1A1 MAN1A2 MAN2B2 MANEA MAP1A MAP1B MAP3K2 MAP3K20 MAP3K5 MAP3K6 MAP3K7CL MAP4K5 MAP6 MAPK11 MARCHF4 MARCKS MASP1 MAST4 MATR3 MBNL1 MBNL2 MCAM MCFD2 MDFIC MDM2 ME1 ME3 MECOM MEGF9 MEIS1 MEIS2 MET MFAP4 MFAP5 MFSD1 MGARP MGLL MGP MICAL2 MICU3 MID2 MIDEAS MIGA1 MINDY3 MITF MKX MLC1 MME MMP1 MMP14 MMP19 MMP2 MMP3 MOB1A MOB3A MOCS2 MOK MORC3 MORC4 MOV10L1 MOXD1 MPC2 MPG MPP4 MR1 MRAS MRC2 MRGPRF MRPL23 MSANTD3 MSN MSRB3 MSX1 MSX2 MT2A MTDH MTMR6 MUSK MVP MXD3 MXRA5 MXRA7 MXRA8 MYBL1 MYEOV MYH15 MYL12A MYL12B MYL6 MYL9 MYLK MYO1C MYO7B MYO9A MYOCD MYOF MYPN NAALADL2 NABP1 NAV3 NBEAL1 NBN NBPF14 NBPF15 NBPF20 NBPF3 NBPF9 NCEH1 NCF2 NCKAP5 NCOA4 NDFIP2 NDP NDRG1 NECTIN3 NEDD1 NEDD4 NEGR1 NEK10 NEK11 NEK2 NEK6 NEK7 NEXN NF2 NFAT5 NFIA NFIC NFIX NFKB1 NGF NHERF2 NIBAN2 NID1 NID2 NIM1K NIN NIPAL2 NIPAL3 NIPAL4 NIPSNAP3A NKIRAS1 NLGN1 NLRC5 NLRP1 NLRP10 NMNAT1 NNMT NNT NOG NOTCH2 NOTCH2NLA NPAS2 NPHP3 NPR3 NPTN NQO1 NR2F1 NR2F2 NR3C1 NR4A3 NRG1 NRIP1 NRIP3 NRN1 NRP1 NT5E NTF3 NTN4 NTRK2 NUCB2 NUF2 NUPR1 OAF OAS2 OAS3 OASL ODF2 OGFRL1 OLFML1 OLR1 OMG OPTN OSBPL3 OSBPL5 OSGIN1 OSMR OSR1 OSR2 OVCH1 OXR1 OXSM OXTR P2RX6 P2RX7 P4HA1 P4HA2 P4HA3 PABPC4L PAG1 PALLD PAM PAMR1 PAPPA PAPSS2 PARD3B PARP3 PARP9 PARVA PAX3 PAX8 PBK PCDH18 PCDHGA11 PCDHGA12 PCDHGA2 PCDHGA7 PCDHGA9 PCDHGB5 PCDHGC3 PCDHGC5 PCGF5 PCNX4 PCOLCE PCYT1A PDCD1LG2 PDE1A PDE1C PDE4D PDE5A PDE7B PDGFC PDGFRA PDGFRB PDLIM4 PDLIM5 PDLIM7 PEA15 PEAR1 PEG3 PERP PGM5 PHC2 PHC3 PHF11 PHF19 PHF20L1 PHLDA1 PHLDA2 PHLDB2 PHTF2 PI4K2B PIBF1 PICALM PIEZO1 PIGK PIGZ PIK3CA PIK3IP1 PINK1 PITRM1 PITX1 PITX2 PKIG PLA2G15 PLA2R1 PLAC8 PLAGL1 PLAT PLAU PLAUR PLB1 PLCB1 PLCE1 PLCXD3 PLD1 PLEC PLEKHA2 PLK2 PLOD1 PLOD2 PLOD3 PLP2 PLPP4 PLPPR4 PLSCR4 PLXNA2 PM20D2 PMP22 PNPLA8 PODN PODNL1 POGLUT3 POLH POLK PON2 POPDC1 POPDC3 POSTN POU5F2 PPARG PPFIBP1 PPIP5K2 PPP1R15A PPP1R18 PPP1R3C PPP1R3G PPP1R9B PPP2R3A PPP3CC PRADC1 PRC1 PRDM1 PRDM8 PRELID3B PRELP PRICKLE2 PRKAA1 PRKAR1A PRKCE PRNP PRR16 PRRX1 PRRX2 PRSS12 PRSS23 PRSS3 PRTFDC1 PRXL2C PSCA PSD3 PSD4 PSENEN PSG1 PSG4 PSG5 PSG9 PSMA1 PSMB10 PSMD9 PSTPIP2 PTEN PTGER2 PTGFR PTGIR PTGR3 PTGS1 PTGS2 PTPRM PTPRN PTPRQ PTX3 PURA PUS10 PVR PXDC1 PXK PYGO1 PYROXD1 QNG1 RAB11FIP5 RAB18 RAB22A RAB23 RAB27B RAB30 RAB32 RAB36 RAB7B RAB9B RAC2 RACGAP1 RAD9B RAET1E RAET1G RAI1 RALB RAMP1 RAP1GDS1 RARB RARRES1 RASGRP3 RASSF1 RASSF8 RB1 RBL1 RBM24 RBMS2 RBMS3 RC3H1 RCAN1 RCN3 RDH10 RECK RECQL REEP3 RELL1 REV3L RFK RFLNB RFTN1 RFX8 RGCC RGL1 RGMB RGS10 RGS3 RGS4 RHOB RHOBTB3 RHOC RHOJ RICTOR RIN1 RIN2 RIPOR1 RMDN2 RNASEL RND3 RNF103 RNF11 RNF14 RNF150 RNF152 RNF169 RNF19A RNF217 RNF6 RNH1 RO60 ROBO4 ROCK2 ROS1 RP2 RPS6KA4 RRAD RSRC1 RTL1 RTL3 RTL8B RUFY2 RUNX1 RUNX2 RUNX3 RUSC2 RWDD2B RWDD4 S100A16 S100A2 S100A3 S100A4 S100A6 S1PR1 S1PR3 SACS SAMD4A SAMD5 SAMD9 SAMD9L SAMTOR SAR1B SARNP SBDS SBSN SCARA3 SCARB2 SCARF2 SCCPDH SCD5 SCLT1 SCML1 SCN2A SCN9A SCOC SCP2 SCRN3 SCUBE2 SCUBE3 SDC1 SDC4 SDR42E1 SDSL SEC14L2 SEC22B SEC23A SEC31A SECTM1 SEL1L SELENOM SELPLG SEMA3A SEMA3B SEMA3C SEMA3D SEMA5A SEPTIN11 SEPTIN7 SERINC1 SERINC3 SERPINB2 SERPINB6 SERPINB7 SERPINB8 SERPINE1 SERPINE2 SERTAD1 SERTAD4 SETD7 SETDB2 SFT2D2 SFXN3 SGCB SGCD SGCE SGIP1 SGK1 SGMS2 SGO2 SGPP1 SH2D4A SH3BGRL SH3GLB1 SH3PXD2A SH3RF1 SH3RF2 SH3RF3 SH3TC1 SH3TC2 SHC3 SHC4 SHCBP1 SHOC1 SHOX SHOX2 SIAE SIL1 SIM1 SIRPA SIRT2 SIX1 SIX2 SKA1 SKAP2 SLC10A3 SLC10A6 SLC10A7 SLC14A1 SLC16A3 SLC16A4 SLC16A7 SLC1A4 SLC1A7 SLC22A4 SLC25A24 SLC25A32 SLC25A43 SLC25A46 SLC25A51 SLC28A3 SLC2A10 SLC30A4 SLC30A5 SLC30A7 SLC35A1 SLC35A3 SLC35D1 SLC35F5 SLC35F6 SLC35G2 SLC38A11 SLC38A6 SLC39A6 SLC40A1 SLC41A2 SLC46A3 SLC5A3 SLC6A17 SLC8A1 SLC9A7 SLC9B2 SLC9D1 SLF2 SLFN11 SLFN12 SLFN5 SLIT2 SLIT3 SMAD3 SMAD6 SMAD7 SMAD9 SMAGP SMAP2 SMARCA2 SMARCD3 SMC4 SMC5 SMIM10 SMIM15 SMIM18 SMIM29 SMPD1 SMTN SMURF2 SMYD2 SNAI2 SNPH SNRK SNTB2 SNX14 SNX18 SNX19 SNX29 SNX6 SOAT1 SOCS2 SOCS5 SOS2 SOX6 SP100 SP140L SPARC SPATA18 SPCS3 SPEF2 SPESP1 SPHK1 SPHKAP SPOCD1 SPOCK1 SPON2 SPPL2A SPRYD3 SPSB1 SQOR SRGAP1 SRGN SRPX SRPX2 SSPN SSR3 SSTR1 SSX2IP ST3GAL1 ST3GAL5 STAG1 STAM2 STAMBPL1 STARD13 STING1 STK17A STK17B STK3 STK32B STOM STOML1 STS STX12 STXBP5 SULF1 SUMF1 SUN2 SUSD1 SUSD5 SVEP1 SYCP2 SYCP3 SYDE1 SYNC SYNE1 SYNE3 SYNJ2 SYNPO SYNPO2 SYPL2 SYT11 SYTL2 SYTL4 SYTL5 TACC1 TAGLN TAGLN2 TANC2 TANK TAOK3 TAPBPL TAS2R30 TAX1BP3 TBC1D10A TBC1D12 TBC1D19 TBC1D2 TBC1D23 TBC1D9 TBL1XR1 TBX15 TBX18 TBX2 TBX3 TBX4 TBX5 TCAF2 TCEA3 TCEAL1 TCEAL7 TCEAL9 TCF19 TCIM TCIRG1 TCTN1 TDRD7 TEAD1 TENM2 TENT5A TENT5C TERF2IP TET2 TEX2 TEX261 TEX264 TEX30 TFAP2A TFPI TFPI2 TGFB1I1 TGFB2 TGFBI TGFBR2 TGFBR3 TGM2 TGOLN2 THAP5 THBS1 THBS2 THEM6 THSD1 THSD4 THY1 TICAM1 TIFA TIMP1 TIMP2 TIMP3 TIPARP TIPRL TK2 TLN1 TLR4 TLR6 TM4SF1 TMA7 TMBIM1 TMBIM4 TMCO1 TMCO4 TMED5 TMED7 TMEM106A TMEM106B TMEM106C TMEM115 TMEM117 TMEM119 TMEM121 TMEM123 TMEM14A TMEM154 TMEM167B TMEM204 TMEM263 TMEM43 TMEM52B TMEM62 TMEM71 TMEM87B TMEM9B TMF1 TMOD2 TMOD3 TMSB10 TMTC1 TMTC3 TMX3 TMX4 TNC TNFAIP1 TNFRSF10D TNFRSF11B TNFRSF12A TNFRSF14 TNFRSF17 TNFRSF19 TNFSF18 TNRC18 TNS1 TNS2 TNS3 TOM1L2 TOR1AIP1 TOR1AIP2 TOR4A TOX2 TPBG TPM2 TPM4 TRADD TRAK2 TRAM1 TRAM2 TREH TRHDE TRIM29 TRIM38 TRIM4 TRIM55 TRIM59 TRIM61 TRIM7 TRIO TRIP11 TRMT9B TRPA1 TRPC3 TRPS1 TRPV2 TSHZ1 TSPAN5 TSPO TSPYL5 TTC14 TTC3 TTLL11 TUBB6 TWF1 TWIST1 TWIST2 TWSG1 TXNDC11 TXNDC15 TXNDC9 TYMP UACA UAP1 UAP1L1 UBA6 UBA7 UBASH3B UBE2J1 UBE2Q2 UCN2 UEVLD UGCG UGGT2 UHMK1 ULBP2 USP16 USP47 USP53 UTS2B VAMP3 VAMP7 VASN VAX2 VCAM1 VDR VEGFC VEPH1 VGLL3 VIM VMP1 VPS13C VPS37A VPS50 VSIG8 VSIR VSTM4 WASHC3 WASHC4 WDR47 WDR76 WFDC1 WIPF1 WLS WNK4 WNT16 WNT2 WNT2B WNT5A WNT5B WWTR1 XAF1 XRN1 XYLT1 YAF2 YIPF5 YPEL5 ZBED6 ZBTB20 ZBTB38 ZBTB4 ZBTB41 ZBTB47 ZCCHC24 ZDHHC2 ZEB1 ZEB2 ZFHX3 ZFHX4 ZFP3 ZFP91 ZFPM2 ZFX ZFY ZFYVE16 ZHX1 ZHX3 ZIC1 ZIC4 ZMAT3 ZMYND10 ZNF112 ZNF148 ZNF248 ZNF25 ZNF257 ZNF354C ZNF365 ZNF367 ZNF37A ZNF410 ZNF436 ZNF439 ZNF441 ZNF460 ZNF469 ZNF492 ZNF503 ZNF518B ZNF546 ZNF560 ZNF562 ZNF583 ZNF596 ZNF624 ZNF654 ZNF662 ZNF680 ZNF699 ZNF703 ZNF726 ZNF736 ZNF800 ZNF804A ZNF805 ZNF823 ZNFX1 ZXDA ZYG11B

Column: supp_gr.266239.120_Supplemental_Table_S7.xlsx-DESeq2-higher-in-HFF-hgnc_symbol
Caption: Supplemental Material
Genes (1997): A2M ABCA1 ABCA12 ABCA5 ABCA8 ABCB10 ABCC3 ABCC4 ABCC9 ABCD1 ABHD15 ABI3BP ABL2 ABLIM3 ACAN ACAP2 ACKR4 ACOT2 ACSL4 ACTA2 ACTBL2 ACTG2 ACTL10 ACTR10 ACTR3 ACVRL1 ADAM12 ADAM19 ADAM32 ADAM33 ADAM9 ADAMTS1 ADAMTS12 ADAMTS2 ADAMTS6 ADAMTSL1 ADAMTSL5 ADCY4 ADCY7 ADGRA2 ADGRE5 ADGRF1 ADGRG6 ADGRL4 ADRB2 AEBP1 AFAP1 AFF3 AGA AGPAT3 AGT AGTR1 AHNAK AHNAK2 AHR AHRR AK5 AKAP6 ALCAM ALDH1A1 ALDH1L2 ALDH3B1 ALKBH3 ALPK1 ALPK2 ALX4 AMFR AMIGO2 AMOTL1 AMOTL2 ANAPC13 ANGPT1 ANGPT2 ANGPTL1 ANGPTL3 ANKH ANKRD1 ANKRD13A ANKRD2 ANKRD34A ANKRD36 ANKRD36B ANKRD36C ANKRD44 ANLN ANO3 ANO4 ANPEP ANTXR1 ANTXR2 ANXA1 ANXA2 ANXA2R ANXA4 ANXA5 ANXA6 ANXA8L1 AOPEP AP5S1 APBA1 APCDD1 APCDD1L APOL3 APOL6 APOLD1 APPBP2 APPL2 ARB2A AREG ARF4 ARFGAP3 ARHGAP10 ARHGAP18 ARHGAP20 ARHGAP21 ARHGAP22 ARHGAP24 ARHGAP29 ARHGAP31 ARHGAP5 ARHGAP6 ARHGDIB ARHGEF12 ARHGEF17 ARHGEF28 ARID5A ARID5B ARL6IP1 ARL6IP5 ARPC5 ARPIN ARRDC3 ARRDC4 ARSA ARSI ARSJ ASAP1 ASB5 ASPH ASPM ASPN ATAD2 ATF6 ATG4A ATL3 ATOH8 ATOSB ATP10A ATP10D ATP11B ATP2B1 ATP2B4 ATP7A ATP8B1 ATXN1 AVPI1 AXL B2M B3GALNT1 B3GALT2 B3GLCT B3GNT9 B4GALT1 BACE1 BACE2 BACH1 BAD BAG2 BAHCC1 BBOF1 BBS5 BCAP29 BCAR3 BCL3 BCL7C BDKRB1 BDKRB2 BDNF BEND6 BEST1 BGN BHLHE40 BHMT2 BICC1 BIRC2 BIRC3 BIVM BLID BLOC1S6 BLZF1 BMI1 BMP1 BMP4 BMPER BMPR2 BNIP2 BNIP3L BORCS7 BPI BPNT2 BRIP1 BROX BST1 BTBD1 BTBD19 BTBD6 BTG1 C12orf75 C1QTNF1 C1QTNF2 C1R C1S C1orf53 C3orf49 C5 C5orf24 C6orf89 C8orf48 CA5B CACNA1C CALD1 CALHM2 CALHM5 CALM2 CALU CAMK2D CAMK2N1 CANT1 CAP2 CAPN2 CAPN7 CAPZA1 CAPZA2 CASP1 CASP4 CASP7 CASP8 CAST CAT CATSPER1 CATSPERT CAV1 CAV2 CAVIN1 CAVIN2 CAVIN3 CBFB CBR3 CBX8 CCBE1 CCDC102B CCDC15 CCDC190 CCDC50 CCDC68 CCDC7 CCDC71L CCDC80 CCDC92 CCDC9B CCIN CCL2 CCL7 CCN4 CCND1 CCNE2 CCPG1 CD109 CD151 CD160 CD164 CD226 CD248 CD274 CD302 CD44 CD47 CD58 CD59 CD99 CD99L2 CDC27 CDC42EP1 CDC42EP3 CDC42EP4 CDC42EP5 CDCA2 CDH11 CDH13 CDH2 CDH6 CDK15 CDK17 CDK2 CDK6 CDKN1A CDKN2A CDKN2B CDKN2C CDKN2D CDKN3 CDYL2 CEBPD CEMIP CENPE CEP112 CEP295 CEP55 CEP57L1 CEP97 CERCAM CERKL CFAP299 CFH CFL2 CFLAR CGA CHCHD2 CHD9 CHI3L1 CHIC2 CHMP3 CHPF2 CHRM2 CHST3 CHSY3 CHURC1 CILK1 CIMAP1B CITED2 CKAP2 CKAP2L CKAP4 CLCA2 CLCF1 CLDN11 CLEC11A CLEC2B CLEC3B CLIC1 CLIC3 CLIC4 CLIP1 CLIP4 CLK1 CLMP CLOCK CLTB CMKLR2 CMPK1 CNKSR3 CNN1 CNRIP1 CNTNAP1 COBLL1 COL12A1 COL13A1 COL15A1 COL16A1 COL1A1 COL1A2 COL24A1 COL3A1 COL4A1 COL4A2 COL5A1 COL5A2 COL5A3 COL6A1 COL6A2 COL6A3 COL7A1 COL8A1 COL8A2 COLEC10 COLEC12 COMMD3 COMMD8 COMT COPB1 COPZ2 CORIN COX7A1 CPA4 CPEB2 CPED1 CPLANE1 CPNE3 CPQ CPXM2 CREB3 CREB3L1 CREB5 CREBRF CRIM1 CRIP2 CRPPA CRTC3 CRYAB CRYBG3 CSDC2 CSF1 CSF1R CSGALNACT1 CSGALNACT2 CSPG4 CSRP1 CTBS CTHRC1 CTNNAL1 CTSB CTSF CTSK CTSL CTSO CTSS CTSZ CUEDC1 CUL4B CXCL1 CXCL12 CXCL8 CXCR6 CYB5R1 CYBRD1 CYLD CYP4V2 CYS1 CYTH3 DAAM2 DAB2 DAPK2 DAZAP2 DCAF6 DCBLD1 DCBLD2 DCHS1 DCLK2 DCN DDAH1 DDIT3 DDR2 DDX60 DDX60L DEGS1 DENND1B DENND3 DENND4A DEPDC1 DGKH DGKI DIAPH3 DIO2 DIPK1A DKK1 DKK3 DLC1 DLL4 DLX1 DLX5 DNAH5 DNAI4 DNAJB14 DNAJB4 DNAJC13 DNAJC22 DNAJC3 DOCK10 DOCK5 DOP1B DPF3 DPP4 DPP7 DPY19L4 DPYD DRAM1 DRD1 DRP2 DSEL DST DSTN DTX3L DUSP1 DUSP10 DUSP4 DYNLT3 DYRK3 DYRK4 EBF1 ECE1 ECM1 EDEM3 EEA1 EFEMP1 EFEMP2 EFNB1 EGFR EHBP1L1 EHD1 EHD2 EIF5A2 ELF4 ELK3 ELK4 ELL2 ELMOD2 ELN ELOVL1 ELOVL2 EMCN EMILIN1 EMILIN2 EMP1 EMP3 ENDOD1 ENG ENPP2 EOGT EPAS1 EPG5 EPGN EPHA5 EPHB3 EPS8 EPSTI1 ERAP2 ERBIN ERCC6 EREG ERGIC2 ERLEC1 ERMAP ERO1A ERVFRD-1 ESCO2 ESM1 ETFRF1 EVA1A EVA1B EVC EVI2A EVI2B EVI5 EXT1 EXT2 EXTL1 EYA4 F10 F2R F2RL2 F3 FAABTP FABP4 FAM111A FAM114A1 FAM114A2 FAM161B FAM162B FAM167A FAM180A FAM204A FAM43A FAM89B FANCB FAP FAS FAT1 FAT4 FBLN2 FBLN5 FBN1 FBN2 FBXL17 FBXL2 FBXL3 FBXL8 FBXO32 FBXO4 FBXO8 FCHO2 FCRLA FCRLB FER FER1L6 FERRY3 FEZ2 FGF1 FGF14 FGF20 FGF5 FGF7 FHIP2A FHL1 FIBIN FIGNL1 FILIP1L FITM2 FKBP14 FKBP7 FKBP9 FKTN FLG FLG2 FLI1 FLNA FLNC FLRT3 FMN1 FMN2 FMOD FN1 FNDC3A FNDC3B FNIP1 FOLR3 FOSL1 FOSL2 FOXC1 FOXC2 FOXD1 FOXD2 FOXE1 FOXF1 FOXF2 FOXK1 FOXL1 FOXP1 FOXP2 FOXQ1 FPGT FRMD6 FST FSTL1 FSTL3 FUT8 FYB1 FYTTD1 FZD1 FZD4 FZD6 G0S2 GABPB2 GADD45B GALNT10 GALNT15 GALNT5 GALNT6 GARIN1A GAS1 GAS2L1 GAS2L3 GAS6 GASK1B GATA2 GBA1 GBE1 GBP1 GBP2 GBP3 GDAP2 GDF15 GDF5 GDF6 GEM GFRA1 GGH GGT5 GIMAP2 GINM1 GIT2 GLIPR1 GLIS1 GLIS3 GLRB GLRX2 GLS GLT8D2 GMPR GNA11 GNAI1 GNB4 GNG11 GNG12 GNPDA2 GNS GOLGA3 GOLIM4 GOLM2 GOLT1B GOPC GPATCH11 GPC1 GPER1 GPNMB GPR135 GPR17 GPR18 GPR180 GPR183 GPR22 GPR39 GPR68 GPR85 GPRC5A GPSM1 GPSM2 GPX8 GRAMD1C GRAMD2B GREM1 GREM2 GRIA3 GRIK2 GRK5 GSDME GSN GSTM3 GSTM5 GSTO1 GTF2H1 GUCY1A2 GYPE H1-1 H1-2 H1-3 H1-4 H1-5 H2AC11 H2AC12 H2AC13 H2AC14 H2AC16 H2AC20 H2AC21 H2AC4 H2AC6 H2AC8 H2BC11 H2BC12 H2BC13 H2BC14 H2BC15 H2BC17 H2BC18 H2BC21 H2BC26 H2BC3 H2BC5 H2BC9 H3C1 H3C10 H3C11 H3C12 H3C13 H3C2 H3C3 H3C6 H3C7 H3C8 H4C1 H4C11 H4C12 H4C13 H4C16 H4C2 H4C3 H4C4 H4C5 H4C6 H4C8 H4C9 H6PD HACD1 HACD4 HAND2 HCFC2 HDX HECA HEG1 HERC3 HERC4 HES4 HEXB HFE HGF HGSNAT HHAT HHEX HHIP HIC1 HIGD1A HIPK3 HIVEP3 HLA-B HLA-E HLX HNMT HOATZ HOOK3 HOXA1 HOXA10 HOXA11 HOXA13 HOXA2 HOXA3 HOXA5 HOXA6 HOXA7 HOXA9 HOXB13 HOXB2 HOXC10 HOXC11 HOXC4 HOXC6 HOXC9 HOXD10 HOXD11 HOXD8 HOXD9 HP1BP3 HPCAL1 HR HRH1 HRNR HS3ST3A1 HSBP1L1 HSD17B11 HSD17B2 HSD3B7 HSPA13 HSPB3 HSPB7 HTR2B HTRA1 IAH1 ICAM1 IER3 IER3IP1 IER5 IER5L IFI16 IFI44 IFI44L IFIT1 IFIT2 IFIT3 IFIT5 IFNAR1 IFNE IFT88 IGFBP3 IGFBP5 IGFBP6 IGFBP7 IGIP IHO1 IKBIP IL10RB IL11 IL13RA1 IL13RA2 IL15 IL15RA IL18 IL1B IL1R1 IL6 IL6ST IL7 IL7R INHBA INHBB INPP1 INPP4B INSYN2B IQCJ-SCHIP1 IQGAP3 IRAG1 IRAK3 IRAK4 IRX5 ISL1 ISL2 ISLR ITCH ITFG1 ITGA1 ITGA10 ITGA11 ITGA2 ITGA3 ITGA4 ITGA5 ITGA8 ITGAV ITGB1 ITGB1BP1 ITGB3 ITGBL1 ITPRID2 ITPRIPL2 JAK1 JAK2 JAZF1 JCAD JHY JOSD2 JPH2 JUN JUNB KANK2 KAT2B KATNAL1 KAZALD1 KCNE4 KCNH1 KCNIP3 KCNJ13 KCNK2 KCNMA1 KCNQ5 KCNRG KCNS2 KCTD18 KCTD20 KCTD4 KCTD9 KDELR2 KDELR3 KIAA1549L KIAA1755 KIAA2012 KIF18A KIF26B KIF5B KIFAP3 KIFC3 KIRREL1 KIRREL3 KISS1 KITLG KLF12 KLF17 KLF2 KLF4 KLF5 KLF6 KLF9 KLHDC1 KLHL5 KMT5A KNL1 KRABD1 KRCC1 KRT15 KRT17 KRT33B KRT34 KRT80 KRT81 KRTAP1-5 KRTAP2-3 L1CAM LAMA2 LAMA3 LAMA4 LAMB1 LAMB2 LAMB3 LAMC1 LAMP2 LARP6 LAYN LCORL LDHAL6B LEPR LEPROT LGALS1 LGALS3 LGALS8 LHX9 LIFR LIMA1 LIMCH1 LIMS2 LIN54 LIN7C LIPA LIX1L LLPH LMAN1 LMBRD2 LMF2 LMNA LMNTD1 LMO7 LMOD1 LNPEP LNPK LONP2 LOX LOXL1 LOXL2 LOXL3 LOXL4 LPAR1 LPAR6 LPCAT2 LPGAT1 LPIN1 LPP LPXN LRIG3 LRP10 LRP11 LRP12 LRP1B LRRC15 LRRC17 LRRC8C LRRFIP2 LRRK1 LRRN3 LRRN4CL LRRTM2 LTBP1 LTBP2 LTBP3 LTBR LUM LURAP1L LXN LY6E LY6K LY96 LYSMD3 LYST MAB21L1 MAB21L2 MAFF MAML2 MAMLD1 MAN1A1 MAN1A2 MAN2B2 MANEA MAP1A MAP1B MAP3K2 MAP3K5 MAP3K6 MAP3K7CL MAP4K5 MAP6 MAPK11 MARCKS MASP1 MAST4 MATR3 MBNL1 MBNL2 MCAM MCFD2 MDFIC MDM2 ME1 ME3 MECOM MEGF9 MEIS1 MEIS2 MET MFAP4 MFAP5 MFSD1 MGARP MGLL MGP MICAL2 MICU3 MID2 MIDEAS MIGA1 MINDY3 MITF MKX MLC1 MME MMP1 MMP14 MMP19 MMP2 MMP3 MOB1A MOB3A MOCS2 MOK MORC3 MORC4 MOV10L1 MOXD1 MPC2 MPG MPP4 MR1 MRAS MRC2 MRGPRF MSANTD3 MSN MSRB3 MSX1 MSX2 MT2A MTDH MTMR6 MUSK MVP MXD3 MXRA5 MXRA7 MXRA8 MYBL1 MYEOV MYH15 MYL12A MYL12B MYL6 MYL9 MYLK MYO1C MYO7B MYO9A MYOCD MYOF MYPN NAALADL2 NABP1 NAV3 NBEAL1 NBL1 NBN NBPF14 NBPF15 NBPF20 NBPF3 NBPF9 NCEH1 NCF2 NCKAP5 NCOA4 NDFIP2 NDP NDRG1 NECTIN3 NEDD1 NEDD4 NEGR1 NEK10 NEK11 NEK2 NEK6 NEK7 NEXN NF2 NFAT5 NFIA NFIC NFIX NFKB1 NGF NHERF2 NIBAN2 NID1 NID2 NIM1K NIN NIPAL2 NIPAL3 NIPAL4 NIPSNAP3A NKIRAS1 NLGN1 NLRC5 NLRP1 NLRP10 NMNAT1 NNMT NNT NOG NOTCH2 NOX5 NPAS2 NPHP3 NPR3 NPTN NQO1 NR2F1 NR2F2 NR3C1 NR4A3 NRG1 NRIP1 NRIP3 NRN1 NRP1 NT5E NTF3 NTN4 NTRK2 NUCB2 NUF2 NUPR1 OAF OAS2 OAS3 OASL ODF2 OGFRL1 OLFML1 OLR1 OMG OPTN OSBPL3 OSBPL5 OSGIN1 OSMR OSR1 OSR2 OVCH1 OXR1 OXSM OXTR P2RX6 P2RX7 P4HA1 P4HA2 P4HA3 PABPC4L PAG1 PALLD PALM2AKAP2 PAM PAMR1 PAPPA PAPSS2 PARD3B PARP3 PARP9 PARVA PAX3 PAX8 PBK PCDH18 PCDHGA11 PCDHGA12 PCDHGA2 PCDHGA7 PCDHGA9 PCDHGB5 PCDHGC3 PCDHGC5 PCGF5 PCNX4 PCOLCE PCYT1A PDCD1LG2 PDE1A PDE1C PDE4D PDE5A PDE7B PDGFC PDGFRA PDGFRB PDLIM4 PDLIM5 PDLIM7 PEA15 PEAR1 PEG3 PERP PGM5 PHC2 PHC3 PHF11 PHF19 PHF20L1 PHLDA1 PHLDA2 PHLDB2 PHTF2 PI4K2B PIBF1 PICALM PIEZO1 PIGK PIGZ PIK3CA PIK3IP1 PINK1 PITRM1 PITX1 PITX2 PKIG PLA2G15 PLA2R1 PLAC8 PLAGL1 PLAT PLAU PLAUR PLB1 PLCB1 PLCE1 PLCXD3 PLD1 PLEC PLEKHA2 PLK2 PLOD1 PLOD2 PLOD3 PLP2 PLPP4 PLPPR4 PLSCR4 PLXNA2 PM20D2 PMP22 PNPLA8 PODN PODNL1 POGLUT3 POLH POLK PON2 POPDC1 POPDC3 POSTN POU5F2 PPARG PPFIBP1 PPIP5K2 PPP1R15A PPP1R18 PPP1R3C PPP1R3G PPP1R9B PPP2R3A PPP3CC PRADC1 PRC1 PRDM1 PRDM8 PRELID3B PRELP PRICKLE2 PRKAA1 PRKAR1A PRKCE PRNP PRR16 PRRX1 PRRX2 PRSS12 PRSS23 PRSS3 PRTFDC1 PRXL2C PSCA PSD3 PSD4 PSENEN PSG1 PSG4 PSG5 PSG9 PSMA1 PSMB10 PSMD9 PSTPIP2 PTEN PTGER2 PTGFR PTGIR PTGR3 PTGS1 PTGS2 PTPRM PTPRN PTPRQ PTX3 PURA PUS10 PVR PXDC1 PXK PYGO1 PYROXD1 QNG1 RAB11FIP5 RAB18 RAB22A RAB23 RAB27B RAB30 RAB32 RAB36 RAB7B RAB9B RAC2 RACGAP1 RAD9B RAET1E RAET1G RAI1 RALB RAMP1 RAP1GDS1 RARB RARRES1 RASGRP3 RASSF1 RASSF8 RB1 RBL1 RBM24 RBMS2 RBMS3 RC3H1 RCAN1 RCN3 RDH10 RECK RECQL REEP3 RELL1 REV3L RFK RFLNB RFTN1 RFX8 RGCC RGL1 RGMB RGS10 RGS3 RGS4 RHOB RHOBTB3 RHOC RHOJ RICTOR RIN1 RIN2 RIPOR1 RMDN2 RNASEL RND3 RNF103 RNF11 RNF14 RNF150 RNF152 RNF169 RNF19A RNF217 RNF6 RNH1 RO60 ROBO4 ROCK2 ROS1 RP2 RPS6KA4 RRAD RSRC1 RTL1 RTL3 RTL8B RUFY2 RUNX1 RUNX2 RUNX3 RUSC2 RWDD2B RWDD4 S100A16 S100A2 S100A3 S100A4 S100A6 S1PR1 S1PR3 SACS SAMD4A SAMD5 SAMD9 SAMD9L SAMTOR SAR1B SARNP SBDS SBSN SCARA3 SCARB2 SCARF2 SCCPDH SCD5 SCLT1 SCML1 SCN2A SCN9A SCOC SCP2 SCRN3 SCUBE2 SCUBE3 SDC1 SDC4 SDR42E1 SDSL SEC14L2 SEC22B SEC23A SEC31A SECTM1 SEL1L SELPLG SEMA3A SEMA3B SEMA3C SEMA3D SEMA5A SERINC1 SERINC3 SERPINB2 SERPINB6 SERPINB7 SERPINB8 SERPINE1 SERPINE2 SERTAD1 SERTAD4 SETD7 SETDB2 SFT2D2 SFXN3 SGCB SGCD SGCE SGIP1 SGK1 SGMS2 SGO2 SGPP1 SH2D4A SH3BGRL SH3GLB1 SH3PXD2A SH3RF1 SH3RF2 SH3RF3 SH3TC1 SH3TC2 SHC3 SHC4 SHCBP1 SHOC1 SHOX SHOX2 SIAE SIL1 SIM1 SIRPA SIRT2 SIX1 SIX2 SKA1 SKAP2 SLC10A3 SLC10A6 SLC10A7 SLC14A1 SLC16A3 SLC16A4 SLC16A7 SLC1A4 SLC1A7 SLC22A4 SLC25A24 SLC25A32 SLC25A43 SLC25A46 SLC25A51 SLC28A3 SLC2A10 SLC30A4 SLC30A5 SLC30A7 SLC35A1 SLC35A3 SLC35D1 SLC35F5 SLC35F6 SLC35G2 SLC38A11 SLC38A6 SLC39A6 SLC40A1 SLC41A2 SLC46A3 SLC5A3 SLC6A17 SLC8A1 SLC9A7 SLC9B2 SLC9D1 SLF2 SLFN11 SLFN12 SLFN5 SLIT2 SLIT3 SMAD3 SMAD6 SMAD7 SMAD9 SMAGP SMAP2 SMARCA2 SMARCD3 SMC4 SMC5 SMIM10 SMIM15 SMIM18 SMIM29 SMPD1 SMTN SMURF2 SMYD2 SNAI2 SNPH SNRK SNTB2 SNX14 SNX18 SNX19 SNX29 SNX6 SOAT1 SOCS2 SOCS5 SOS2 SOX6 SP100 SP140L SPARC SPATA18 SPCS3 SPEF2 SPESP1 SPHK1 SPHKAP SPOCD1 SPOCK1 SPON2 SPPL2A SPRYD3 SPSB1 SQOR SRGAP1 SRGN SRPX SRPX2 SSPN SSR3 SSTR1 SSX2IP ST3GAL1 ST3GAL5 STAG1 STAM2 STAMBPL1 STARD13 STING1 STK17A STK17B STK3 STK32B STOM STOML1 STS STX12 STXBP5 SULF1 SUMF1 SUN2 SUSD1 SUSD5 SVEP1 SYCP2 SYCP3 SYDE1 SYNC SYNE1 SYNE3 SYNJ2 SYNPO SYNPO2 SYPL2 SYT11 SYTL2 SYTL4 SYTL5 TACC1 TAGLN TAGLN2 TANC2 TANK TAOK3 TAPBPL TAS2R30 TAX1BP3 TBC1D10A TBC1D12 TBC1D19 TBC1D2 TBC1D23 TBC1D9 TBL1XR1 TBX15 TBX18 TBX2 TBX3 TBX4 TBX5 TCAF2 TCEA3 TCEAL1 TCEAL7 TCEAL9 TCF19 TCIM TCIRG1 TCTN1 TDRD7 TEAD1 TENM2 TENT5A TENT5C TERF2IP TET2 TEX2 TEX261 TEX264 TEX30 TFAP2A TFPI TFPI2 TGFB1I1 TGFB2 TGFBI TGFBR2 TGFBR3 TGM2 TGOLN2 THAP5 THBS1 THBS2 THEM6 THSD1 THSD4 THY1 TICAM1 TIFA TIMP1 TIMP2 TIMP3 TIPARP TIPRL TK2 TLN1 TLR4 TLR6 TM4SF1 TMA7 TMBIM1 TMBIM4 TMCO1 TMCO4 TMED5 TMED7 TMEM106A TMEM106B TMEM106C TMEM115 TMEM117 TMEM119 TMEM121 TMEM123 TMEM14A TMEM154 TMEM167B TMEM204 TMEM263 TMEM43 TMEM52B TMEM62 TMEM71 TMEM87B TMEM9B TMF1 TMOD2 TMOD3 TMSB10 TMTC1 TMTC3 TMX3 TMX4 TNC TNFAIP1 TNFRSF10D TNFRSF11B TNFRSF12A TNFRSF14 TNFRSF17 TNFRSF19 TNFSF18 TNRC18 TNS1 TNS2 TNS3 TOM1L2 TOR1AIP1 TOR1AIP2 TOR4A TOX2 TPBG TPM2 TPM4 TRADD TRAK2 TRAM1 TRAM2 TREH TRHDE TRIM29 TRIM38 TRIM4 TRIM55 TRIM59 TRIM61 TRIM7 TRIO TRIP11 TRMT9B TRPA1 TRPC3 TRPS1 TRPV2 TSHZ1 TSPAN5 TSPO TSPYL5 TTC14 TTC3 TTLL11 TUBB6 TWF1 TWIST1 TWIST2 TWSG1 TXNDC11 TXNDC15 TXNDC9 TYMP UACA UAP1 UAP1L1 UBA6 UBA7 UBASH3B UBE2J1 UBE2Q2 UCN2 UEVLD UGCG UGGT2 UHMK1 ULBP2 USP16 USP47 USP53 UTS2B VAMP3 VAMP7 VASN VAX2 VCAM1 VDR VEGFC VEPH1 VGLL3 VIM VMP1 VPS13C VPS37A VPS50 VSIG8 VSIR VSTM4 WASHC3 WASHC4 WDR47 WDR76 WFDC1 WIPF1 WLS WNK4 WNT16 WNT2 WNT2B WNT5A WNT5B WWTR1 XAF1 XRN1 XYLT1 YAF2 YIPF5 YPEL5 ZBED6 ZBTB20 ZBTB38 ZBTB4 ZBTB41 ZBTB47 ZCCHC24 ZDHHC2 ZEB1 ZEB2 ZFHX3 ZFHX4 ZFP3 ZFP91 ZFPM2 ZFX ZFY ZFYVE16 ZHX1 ZHX3 ZIC1 ZIC4 ZMAT3 ZMYND10 ZNF112 ZNF148 ZNF248 ZNF25 ZNF257 ZNF354C ZNF365 ZNF367 ZNF37A ZNF410 ZNF436 ZNF439 ZNF441 ZNF460 ZNF469 ZNF492 ZNF503 ZNF518B ZNF546 ZNF560 ZNF562 ZNF583 ZNF596 ZNF624 ZNF654 ZNF662 ZNF680 ZNF699 ZNF703 ZNF726 ZNF736 ZNF800 ZNF804A ZNF805 ZNF823 ZNFX1 ZXDA ZYG11B
